Paper: PMC11005452
Gene lists read by software from the paper's tables and supplementary files (Rummagene). Names were converted to human gene symbols, whatever the organism studied; row order is not kept.

Column: Table_2.docx-0-gene
Genes (20): RAMP3 PLVAP SPARCL1 TM4SF1 NPDC1 ACKR1 CLEC14A RAMP2 GNG11 CAV1 SELENOW ECSCR IGFBP7 ADIRF ID1 EGFL7 AQP1 CRIP2 CAVIN1 VWF

Column: Table_2.docx-0-gene_1
Genes (59): FN1 MARCO C1QC LDHA RAMP2 ALDOA MT2A VWF CFD AQP1 GNG11 TIMD4 MIF CLEC14A SPARCL1 TIMP1 C1QA PKM SPP1 CSTB PLIN2 RAMP3 VCAN EMP3 NUPR1 CRIP2 LGALS1 ECSCR ADIRF TMSB4X APOE NCF1 SELENOW S100A6 ENO1 GPNMB FTL PLVAP IFI27 RNASE1 GAPDH EGFL7 SLC2A3 ID1 S100A4 FBP1 TPI1 CRIP1 ACKR1 CAVIN1 S100A10 CTSZ IGFBP7 CAV1 MT1X COXFA4L3 VIM TM4SF1 NPDC1

Column: Table_2.docx-0-gene_2
Genes (149): ADIRF EFEMP1 EMB CD1C GNG11 CORO1A IFI27 SELENOW TPI1 JUN SPP1 UBC C1QC PCOLCE CRIP2 LGALS1 SERPINA1 FCGRT HMOX1 H3-3A EMP1 RPL39 APOE TMSB4X NUPR1 TM4SF1 S100A10 HLA-DRB1 SLC40A1 ACKR1 RPL21 CTSZ NCF1 NR4A2 CAV1 TIMP1 HLA-DQB1 HTRA1 DUSP1 SAT1 C1S VWF HLA-DRA C1QB PLVAP NPC2 CTSS S100A9 C1QA RNASE1 C1R CREM ALDOA DAB2 HLA-DPB1 RAMP3 ENO1 BLVRB TIMD4 EMP3 FTL MT-ND2 S100A4 TIMP3 COXFA4L3 GPNMB CALM2 VIM S100A6 CD52 MIF HLA-DPA1 PKM GLUL CLEC14A NPDC1 PRG4 COL1A2 FOS LGMN TPT1 DCN MNDA FOLR2 CSTB SPARCL1 GAPDH MAMDC2 LYZ VCAN FCN1 MT1X S100A12 CST3 ID1 SLC2A3 SRGN AQP1 CLU MT-CO3 STAB1 H3-3B HSPA1A CCDC80 GSN LYVE1 RGS2 PLA2G2A CD83 RAMP2 HLA-DMA COL6A2 MARCO CCL3 MT2A IGFBP7 RPL34 PLIN2 EGFL7 S100A8 SELENOP FN1 MGP CRTAC1 HLA-DMB FCER1A CLEC10A LST1 LDHA CFD CAVIN1 HLA-DQA1 F13A1 PLAUR HSPA1B RGS1 CD74 FBP1 COL6A3 LUM GPR183 ECSCR FCGR3A APOC1 NAMPT CRIP1 CSTA COL1A1 COL3A1

Column: Table_2.docx-0-avg_log2FC
Genes (129): DUSP1 UBC CREM COL6A2 CTSS LGMN HSPA1B TMSB4X HLA-DQA1 LUM GLUL MNDA C1QC CSTB COXFA4L3 LYZ CRTAC1 HTRA1 LST1 SLC40A1 CST3 ENO1 JUN SLC2A3 S100A9 DCN SAT1 PLAUR CTSZ HLA-DQB1 HLA-DPB1 NR4A2 TIMD4 MT1X MGP S100A12 TPT1 MT-ND2 S100A4 EFEMP1 S100A10 PLA2G2A LDHA COL1A1 RPL34 NCF1 HLA-DRB1 CD74 RNASE1 SPP1 HSPA1A SERPINA1 TPI1 CD83 HLA-DRA C1S MAMDC2 NUPR1 LGALS1 CCL3 FOLR2 CFD CSTA NAMPT PLIN2 MIF ALDOA GAPDH S100A6 CORO1A MT-CO3 EMP3 COL1A2 GPNMB FCER1A TIMP3 FOS FTL MT2A CALM2 TIMP1 CLU MARCO VIM C1QA HLA-DMA EMB SRGN EMP1 CD1C IFI27 RPL21 C1R CCDC80 STAB1 COL3A1 S100A8 PCOLCE RGS2 HMOX1 HLA-DMB LYVE1 DAB2 H3-3A C1QB CD52 VCAN RPL39 COL6A3 PKM H3-3B NPC2 HLA-DPA1 CLEC10A SELENOP RGS1 FBP1 APOE FCGRT FCGR3A APOC1 BLVRB GSN GPR183 CRIP1 FCN1 PRG4 F13A1 FN1

Column: Table_3.docx-0-gene
Genes (20): IGFBP4 NPDC1 EGFL7 ADIRF IGFBP7 AQP1 VWF SPARCL1 RAMP2 GNG11 CAV1 TM4SF1 CAVIN1 CLEC14A PLVAP CRIP2 RAMP3 ACKR1 ID1 ECSCR

Column: Table_3.docx-0-gene_1
Genes (89): IGFBP5 FTL ALDOA SELENOM RSRP1 TM4SF1 S100A10 ACKR1 ADIRF NUPR1 STAB1 CFLAR MT-ND3 C1QC HNRNPA2B1 LILRB5 CRIP1 GPNMB MT1X FOLR2 LYVE1 CLEC14A QKI RNASE1 IGFBP7 TPT1 VWF CST3 PDE4DIP SELENOP LDHA CTSZ PLTP HSPH1 C1QB C1QA SPP1 CAVIN1 ID1 IGFBP4 MAMDC2 PGK1 CAV1 PLIN2 ECSCR EMP1 CCN2 BLVRB MT2A GNG11 S100A6 TIMD4 FBP1 MARCO GAPDH NPDC1 NCF1 COXFA4L3 CCNL1 EMP3 RAMP3 MIF NFKBIZ MT-ND1 EGFL7 HMOX1 LGMN RAMP2 SPARCL1 S100A4 CSTB PLVAP NFKB1 LGALS1 ENO1 ZEB2 TIMP1 F13A1 HNRNPU MT-ND2 AQP1 CFD CRIP2 SLC2A3 VIM MCL1 TPI1 FCGR2C VCAN

Column: Table_3.docx-0-gene_2
Genes (90): LDHA EMP1 SELENOP MARCO CLEC14A EMP3 IGFBP4 APOE PLIN2 AQP1 LYVE1 HSPH1 TPT1 VWF VIM NCF1 CCNL1 C1QA S100A10 CSTB PLTP SLC2A3 MT1X MIF LGALS1 ALDOA FOLR2 NPDC1 F13A1 QKI SPARCL1 CFLAR S100A4 HNRNPA2B1 MT-ND3 COXFA4L3 ID1 FTL MT2A SELENOM TIMD4 PLVAP C1QB RNASE1 CCN2 NFKBIZ CRIP1 CST3 S100A6 BLVRB FCGR2C GPNMB TPI1 NUPR1 ADIRF PDE4DIP GAPDH RAMP3 IGFBP7 EGFL7 CRIP2 HMOX1 LGMN MAMDC2 ACKR1 ENO1 C1QC VCAN CAVIN1 MT-ND2 CFD TM4SF1 NFKB1 ECSCR CTSZ ZEB2 HNRNPU TIMP1 MT-ND1 PGK1 GNG11 SPP1 STAB1 CAV1 FBP1 MCL1 RSRP1 RAMP2 LILRB5 IGFBP5

Column: Table_3.docx-0-gene_3
Genes (153): MT-ND1 TIMP1 CSTB GPNMB CRIP1 RPL21 CFD MARCO LUM CAV1 IGFBP7 APOE MIF RAMP3 H3-3A C1QC RGS1 COL6A3 HLA-DQA1 HLA-DRB1 MCL1 HMOX1 HLA-DQB1 PLVAP QKI LDHA RSRP1 VIM TM4SF1 HSPH1 COL3A1 ACKR1 TIMP3 RGS2 FCGR2C LGMN CCNL1 S100A12 BGN TPT1 FOS RPS2 MT1X NPDC1 SLC2A3 CCN2 S100A4 PLA2G2A HLA-DPB1 RAMP2 GAPDH VWF HLA-DRA COL1A2 CRIP2 PLIN2 MT2A AREG JUN PGK1 RPL10 VCAN NFKB1 GLUL HNRNPA2B1 APOC1 C1QB MT-ND2 ADIRF NFKBIZ PLAUR CXCR4 S100A9 MAMDC2 FBP1 SELENOP CORO1A COL6A2 FTL LILRB5 CD52 CFLAR S100A6 COXFA4L3 LST1 STAB1 CLEC14A EMP3 RPL39 HTRA1 CCL3 S100A8 ALDOA MGP CAVIN1 NCF1 IGFBP4 MT-ND3 FN1 CRTAC1 CSTA SRGN ENO1 GPR183 FCN1 SPARCL1 GNG11 CTSZ COL1A1 SPP1 HNRNPU EGFL7 AQP1 CTSS TPI1 H3-3B NAMPT PLTP IFI27 EMP1 CST3 FCGR3A S100A10 PRG4 SELENOM LGALS1 LYVE1 BLVRB PCOLCE NUPR1 RPL26 IGFBP5 CLEC3B DUSP1 F13A1 TIMD4 RNASE1 DCN C1QA FCER1A HLA-DPA1 MNDA CLU CLEC10A RPL34 CD74 ID1 CREM ZEB2 PDE4DIP ECSCR LYZ FOLR2

Column: Table_3.docx-0-avg_log2FC
Genes (134): PGK1 HTRA1 FOS HLA-DRA COL3A1 GAPDH LILRB5 HLA-DPB1 LYZ CRTAC1 ALDOA SPP1 NFKBIZ NCF1 MT-ND1 S100A4 H3-3A C1QA STAB1 CLEC3B MCL1 PDE4DIP FOLR2 PLA2G2A APOC1 MT-ND2 CCL3 VCAN FBP1 HNRNPU LST1 MT-ND3 RSRP1 MARCO GPNMB NFKB1 TIMP1 CSTB RPL34 PCOLCE GLUL CST3 PLAUR TIMD4 COL1A2 PLTP MIF CLU LYVE1 CCN2 COL6A3 RNASE1 C1QC PRG4 RPS2 TIMP3 SELENOP IGFBP5 TPI1 SPARCL1 C1QB F13A1 APOE FN1 S100A9 EMP3 CSTA VIM CRIP1 GPR183 S100A8 DCN CFD FTL CXCR4 ENO1 AREG EMP1 MT2A COXFA4L3 S100A6 S100A10 RPL39 HLA-DQA1 CTSZ SLC2A3 CLEC10A RGS2 JUN LGALS1 H3-3B NAMPT IFI27 HLA-DQB1 LGMN CREM CD74 RPL10 FCGR3A RPL26 CFLAR PLIN2 MT1X ZEB2 HLA-DRB1 DUSP1 HLA-DPA1 SRGN MGP HMOX1 TPT1 COL6A2 RGS1 CD52 QKI COL1A1 FCER1A NUPR1 CORO1A FCN1 FCGR2C CCNL1 S100A12 MNDA RPL21 MAMDC2 HSPH1 HNRNPA2B1 CTSS BLVRB LDHA BGN LUM SELENOM

Column: Table_4.docx-0-gene
Genes (20): GNG11 HSPG2 CAVIN1 CAV1 CRIP2 RAMP3 CLEC14A IGFBP7 ADIRF NPDC1 TM4SF1 RAMP2 ECSCR ACKR1 ID1 AQP1 VWF SPARCL1 EGFL7 PLVAP

Column: Table_4.docx-0-gene_1
Genes (124): DMXL2 ALDOA EMP1 RPL10 MT-ND1 RNASE1 GAPDH GPR183 EGFL7 TPI1 LUM CCDC80 ACKR1 CALM2 SRGN ZNF331 CLU NFKBIZ PLIN2 DCN C1QA PNRC1 CXCL2 MT-ND2 NFKBIA RAMP2 COL6A2 RPS17 CREM LDHA MT1X COL3A1 AQP1 LYZ PCOLCE SELENOP VWF PRG4 CLEC14A IL1B MT2A CXCR4 NUPR1 HLA-DQB1 FCER1A SPARCL1 TPT1 PKM HTRA1 MMP19 TM4SF1 SPP1 F13A1 FTL LGMN STAB1 COXFA4L3 PLVAP S100A4 NPDC1 ZFAND5 MARCO CSTB EMP3 FOLR2 ID1 VIM GNG11 CST3 ATP5F1E S100A6 CRIP1 C1QC MGP CAVIN1 HLA-DRA CRIP2 FN1 CRTAC1 PLA2G2A C1QB SLC40A1 HLA-DRB1 COL1A2 S100A10 C1S CLEC10A NLRP3 HMOX1 CD74 NCF1 ECSCR RPL21 LYVE1 MIF ADIRF IGFBP7 HLA-DQA1 RAMP3 FBP1 GPNMB FYB1 CFD HLA-DPB1 RGS2 RPS2 TIMP1 ATP5MC2 HLA-DPA1 RACK1 FCGRT TIMD4 COL1A1 TNFAIP3 RPL13A HSPG2 BLVRB VEGFA LGALS1 CAV1 TMSB4X COL6A3 ENO1 ADAM28

Column: Table_4.docx-0-gene_2
Genes (125): TPT1 ACKR1 LUM HLA-DQB1 TM4SF1 MT-ND1 LYVE1 MT-ND2 TIMD4 RPL21 SLC40A1 S100A4 AQP1 TNFAIP3 COXFA4L3 ALDOA NUPR1 RAMP2 TPI1 IL1B TMSB4X GAPDH CLEC10A C1QA CCDC80 DCN TIMP1 PCOLCE NFKBIA CRIP2 HLA-DPA1 SELENOP HTRA1 HLA-DQA1 LDHA APOE FTL PKM VIM C1QC VWF EMP3 HLA-DPB1 F13A1 CST3 ENO1 NFKBIZ MT1X COL1A2 CFD ADAM28 FOLR2 MARCO PLVAP CAV1 MMP19 RGS2 ZNF331 COL6A2 CAVIN1 GNG11 GPNMB RPS2 FCER1A LGALS1 COL3A1 ID1 FBP1 RPL10 CLU SPP1 PNRC1 EGFL7 CRIP1 BLVRB ECSCR PRG4 FCGRT GPR183 IGFBP7 RPL13A SRGN CSTB FYB1 COL1A1 MIF MGP ADIRF CXCL2 RPS17 C1S HLA-DRA VEGFA COL6A3 CLEC14A HLA-DRB1 STAB1 ATP5MC2 MT2A ATP5F1E CXCR4 LYZ ZFAND5 RNASE1 NCF1 NPDC1 S100A10 C1QB RACK1 SPARCL1 CALM2 HSPG2 CREM LGMN CRTAC1 NLRP3 HMOX1 DMXL2 S100A6 RAMP3 PLIN2 PLA2G2A EMP1 CD74 FN1

Column: Table_4.docx-0-gene_3
Genes (167): C1QB CXCR4 MT1X MT-ND2 FCN1 MGP PLVAP NFKBIZ ZNF331 RNASE1 CSTB CCL3 MMP19 TIMD4 STAB1 AQP1 SARAF FCGRT TNFAIP3 PKM CORO1A MARCO VIM RAMP2 HLA-DQB1 FOLR2 NLRP3 ACKR1 LDHA RGS1 SLC40A1 PLIN2 PLTP CAVIN1 S100A6 LGALS1 ATP5F1E IFI27 ID1 CRIP1 PRR13 FBP1 RAMP3 AP1S2 ATP5MC2 NUPR1 MT-ND1 C1S COL1A1 SLC39A8 EMP3 APOC1 S100A10 LILRA3 RPS2 TNFSF13B RPL34 NPDC1 TM4SF1 ADAM28 SPARCL1 DMXL2 CSTA NCF1 FTL FYB1 DUSP1 CREM ENO1 CD74 EIF4A1 FCER1A CAV1 GPR183 MT-CO3 PNRC1 CD52 RPL21 LYVE1 RPL39 CCDC80 CD38 MNDA CTSL VEGFA HSPG2 RAP1B GLUL RPS17 GPNMB RACK1 C1QA RPL10 EMP1 ADIRF COXFA4L3 CALHM6 S100A12 MRPL57 COL6A2 VWF HLA-DRB1 FN1 ECSCR H3-3B COL3A1 PRG4 CRTAC1 PCOLCE MYDGF LST1 CTSS S100A9 CLU CXCL2 HLA-DPA1 F13A1 TMUB1 CXCL8 C1QC S100A8 IGFBP7 PLA2G2A COL6A3 HMOX1 NFKBIA SRGN EIF1 MIF ALDOA GAPDH GNG11 CALM2 COL1A2 NAMPT CLEC10A CRIP2 APOE TPT1 HTRA1 S100A4 ZFAND5 IL1B HLA-DRA TIMP1 EGFL7 MT2A LYZ SPP1 RGS2 LGMN ERO1A CFD TMSB4X H3-3A HLA-DQA1 DCN BLVRB TPI1 RPL13A LUM RPS4Y1 CLEC14A SELENOP FOS HLA-DPB1 CST3

Column: Table_4.docx-0-avg_log2FC
Genes (147): TIMD4 TIMP1 MIF TNFAIP3 ATP5F1E NAMPT C1QA STAB1 CRTAC1 LUM COL1A1 RPL21 DCN PLA2G2A MT-ND2 CD38 LST1 MARCO NFKBIZ CCDC80 C1S TMSB4X C1QB RGS2 CTSS MNDA GAPDH FOS H3-3A RAP1B HLA-DPB1 MT-ND1 PKM S100A6 SRGN HTRA1 RPL39 NUPR1 FTL PLTP LILRA3 RGS1 DUSP1 CST3 CSTB MGP PCOLCE CALM2 APOC1 FYB1 LGALS1 MT2A ZNF331 BLVRB S100A10 ZFAND5 VEGFA C1QC HMOX1 S100A4 GPR183 MT1X IFI27 PNRC1 S100A9 LYZ COL6A2 HLA-DQA1 F13A1 SELENOP CLEC10A DMXL2 CXCR4 CSTA CXCL8 CTSL CREM FBP1 TPI1 ATP5MC2 TPT1 COXFA4L3 MT-CO3 SARAF CD74 RNASE1 AP1S2 CORO1A GLUL RPS2 LGMN ADAM28 COL6A3 NFKBIA HLA-DRA PLIN2 RPS4Y1 CD52 ERO1A ENO1 FOLR2 RACK1 HLA-DPA1 RPL13A SPP1 VIM CALHM6 FN1 IL1B GPNMB EIF4A1 S100A8 RPL10 APOE RPL34 NCF1 HLA-DQB1 TMUB1 RPS17 COL1A2 MYDGF HLA-DRB1 COL3A1 LYVE1 CFD CCL3 CLU EMP1 EMP3 LDHA S100A12 CRIP1 TNFSF13B SLC40A1 H3-3B CXCL2 SLC39A8 FCN1 MMP19 EIF1 FCER1A NLRP3 FCGRT ALDOA PRR13 PRG4 MRPL57

Column: Table_6.docx-0-Gene
Genes (46): ATP5F1E ATP5PF PLPP1 MDK THY1 CAVIN3 PLAC9 COL6A2 PCOLCE PTGDS COMP BGN NNMT NOP53 PLA2G2A VKORC1 SELENOW ANGPTL2 RPS10 EFEMP2 C1S EFEMP1 BEX3 NBEAL1 AK1 LUM RPL23A CALD1 CCDC80 RPL22 COL1A2 MYDGF FSTL1 IGFBP4 TPPP3 CXCL12 LOXL1 ADIRF CCN2 S100A13 WDR83OS ATP5F1D SCRG1 DCN LHFPL6 RPL7
